Paper: PMC3970967
Source: Rummagene, which extracts columns of genes from supplementary tables. Genes are given as human symbols even where the study used another organism, and not in the table's order.

Column: pone.0093314.s012.docx-0-Gene
Caption: Seven genes among the top 1% PBS windows matched the hypoxia candidate gene list (**Table S7**)  Candidate genes in the top 1% of PBS results in Collas. (DOCX)  Click here for additional data file
Genes (7): FOXO1 STC2 PRKG1 UBE2D3 SOD1 CBS GNGT1

Column: pone.0093314.s011.docx-0-Gene
Caption: 64–64.2 Mb was found within a cluster of high ranking windows (Figure S5 and **Table S6**)  Genes of interest in the 1 Mb region around VEGFB . (DOCX)  Click here for additional data file
Genes (11): PYGM MARK2 KCNK4 STIP1 ESRRA VEGFB FERMT3 PRDX5 COX8A SLC22A12 BAD

Column: pone.0093314.s013.docx-0-Gene
Caption: genes, a total of 108 genes were highlighted by at least two statistics (see **Table S8**)  Genes detected with more than one selection test in Collas. (DOCX)  Click here for additional data file
Genes (91): ALDH3B2 AS3MT IGF1 MUC3A NUDT22 ULBP2 DNAJC5B SUCLG2 FLRT1 LTB4R MUC12 TINF2 RAET1E ATG2B CNNM2 TAF1B CACNA1B MCM7 ZNF3 BDKRB2 DNAJC4 PDSS1 C1RL BORCS7 SCAMP3 NEDD8 C11orf86 TGM1 MUC17 FREM2 HFM1 ATP2B4 HDLBP RAET1G MACROD1 TRIM55 LTB4R2 TRPT1 COPS6 C1R SERPINE1 ADCY4 CHKA ASH1L CSF3R PKLR AP1S1 ZSCAN21 ENTREP3 FERMT3 WBP1L TCIRG1 CCT4 STIP1 ZC3H11A PTGFR CLSTN3 TBX10 CYP17A1 NDUFS8 NOP9 DHRS1 RABGGTA STC2 HAND2 ULBP1 CRH RBP5 RUSC1 GRHL1 SYT12 PC NEDD8-MDP1 OSCP1 MSTO1 CIDEB HCN3 CLK2 GMPR2 LHFPL6 MRPS15 ABI1 ZKSCAN1 TACR3 AP4M1 TRIM56 ACY3 PKNOX1 ADGRL4 BDKRB1 FDPS

Column: pone.0093314.s017.docx-0-Gene
Caption: four selection tests in Collas have been previously suggested as candidates of positive selection (**Table S12**)  Hypoxia genes identified in this study and in other HA studies. (DOCX)  Click here for additional data file
Genes (5): FOXO1 PKLR CYP17A1 PRKAA2 SYNJ2

Column: pone.0093314.s007.docx-0-Gene
Caption: list consisted of five different pathways and 213 non-overlapping genes (see Table 1 and **Table S2**)  Hypoxia candidate genes. (DOCX)  Click here for additional data file
Genes (211): CST3 GUCY1B1 ATP7A UBC ACE UCN2 UBA52 HBB FER NDRG1 PTGIS ANGPT4 MPO HDAC6 NKX3-1 VEGFA FOXO1 ECT2 CPA3 UBE2D3 KLF2 LCN2 SFRP1 VEGFB PRDX6 IRAK1 REN PAX2 KCNMB2 PDE6B FMN2 ITPR1 EP300 LMNA CCNB1 PDE2A MDM2 PDGFC ARNT CDK1 PDIA2 PPARGC1B PLK3 PXDN SOD2 CAT PMAIP1 ANPEP VHL PRDX2 GNGT1 NOS1 PDE1A UBE2D1 IL18BP ANKRD1 RGCC BAD SLC8A1 HGF PDK2 DUOX1 CTSG HIF3A MGARP ENPEP HIPK2 ETS1 AQP1 PDE3B FBLN5 MDM4 FNDC1 TP53 MPV17 IL18 HMOX1 UCN3 CCS HIF1AN EPO TPO GUCY1A1 APOA4 FABP1 VEGFD DUOX2 STC2 AJUBA NOS2 PPIF ACE2 GATA6 AKR1C3 UBE2D2 PDE3A GZMH RHOB IREB2 PDE1B MYOCD CITED2 SOD3 ICAM1 NPEPPS KCNMA1 VEGFC FAM162A CTSD BBC3 AGAP3 GNB1 PDE11A RBX1 PRDX1 PDE6A FANCC UBQLN1 BACH1 MME NOTCH1 UBB IL6 PRKAA1 CTSZ NOS3 USP19 PXDNL PDE6G ELOC FOS PXN KCNMB3 SLC29A1 EPX CUL2 ROMO1 CBS TNFAIP3 MT3 SIRT1 BNIP3 ARG1 PDE9A CD34 KCNMB1 EGLN1 S100B STC1 EGLN3 PDE5A EPAS1 CDK2 KCNK3 ATP6AP2 RPS27A PGF HIF1A SFTPC GUCY1A2 CD36 PDK3 PRKG2 CMA1 PRDX3 NET1 SOD1 IRAG1 PRKCE CRYGD GPX1 GPX3 PRDX5 NRP1 E2F1 PTPRK MAPK7 AKT1 MET PTGS2 EGR1 EGLN2 NRP2 CA9 FLT4 PARK7 MAP3K5 CREBBP TPM1 ANXA1 HP ADAM8 FLT1 FXN PLEKHA1 DPEP1 AGT PDE10A APEX1 KCNMB4 HBA1 MTOR NFE2L2 TXNRD1 TWIST1 LPO PRKG1 ELOB PDK1 BMP7 KDR

Column: pone.0093314.s018.docx-0-Gene
Caption: tests are considered, thirteen genes out of 5136 match previously highlighted genes in Andeans (**Table S13**)  Gene overlap in the top 5% of this study and Bigham et al [1],[2] and Zhou et al [3] . (DOCX)  Click here for additional data file
Genes (13): ATP1A2 SPRY2 LYLDT1 PRKAA2 ANP32D ARID1B SATB1 EGLN2 IGFBP2 CNNM1 ARNT2 AGTRAP CDH1
